Paper: PMC10836680 (part 2 of 5)
Gene lists read by software from the paper's tables and supplementary files (Rummagene). Names were converted to human gene symbols, whatever the organism studied; row order is not kept.

Column: pone.0296511.s005.xlsx-BRCA_vs_Breast-HugoSymbol
Genes (632): AAGAB ACKR1 ADAM2 ADAM9 ADCY3 ADCY9 ADM2 ADRB1 ADRB2 ADRB3 AFP AGR3 AIRE AJUBA AKAP5 ALCAM ANO2 AP2B1 AP2M1 AP2S1 APH1A APOB APOBR ARC ASTL ASXL2 ATAD2 B3GALT5 BCAM BCL10 BFAR BIRC3 BLK BMP10 BMP3 BMP6 BMX BRS3 BTK BTLA C1QBP C5AR2 CA6 CA9 CABP1 CALCB CALCR CALR CAPZB CASP8 CBLN1 CCKBR CCL1 CCL14 CCL15 CCL16 CCL19 CCL20 CCL21 CCL23 CCL25 CCL5 CCL8 CCN5 CCR1 CCR10 CCR2 CCR3 CCR4 CCR5 CCR6 CCR7 CCR8 CD163 CD180 CD19 CD1A CD1B CD1C CD2 CD209 CD22 CD24 CD244 CD248 CD27 CD276 CD28 CD36 CD37 CD3D CD3E CD3G CD4 CD44 CD48 CD6 CD70 CD74 CD80 CD86 CD8A CD8B CDH3 CEACAM5 CEACAM6 CHMP5 CHST4 CLCN3 CLDN18 CLDN4 CLDN6 CLIC6 CMKLR2 CNIH2 CNIH3 CNIH4 CNOT1 CNOT6 CNOT9 CNPY3 CNR1 CNR2 CNTFR COMP COPA COPB2 COPE COPG1 COPG2 COPZ1 CORT CR1L CR2 CREB3 CRHBP CRIPTO CRYM CSF1R CSN2 CSPG4 CTLA4 CXCL2 CXCL3 CXCL5 CXCL9 CXCR3 CXCR4 CXCR6 DAXX DCAF6 DCDC2 DCTN4 DCTN5 DDB1 DDR1 DEDD2 DLG1 DLK1 DLL1 DLL3 DLL4 ECE2 EDAR EDF1 EDN1 EDN2 EDNRB EFNA1 EFNA2 EFNA3 EFNA4 EFNA5 EFNB1 EFR3A EFR3B ENAH ENPP3 ENY2 EPCAM EPGN EPHA6 EPHA7 EPHA8 EPHB2 EPHB3 EPOR ERBB2 ERBB3 ERBB4 ERBIN ESPN EVL F3 FABP4 FADD FAF1 FAP FBLN5 FBN1 FCAR FCHO1 FCRL1 FCRL2 FCRL3 FCRL4 FCRL5 FEM1B FES FFAR3 FGF19 FGF2 FGF21 FGF23 FGF3 FGF4 FGF5 FGF6 FGF7 FGF8 FGFR2 FGFR3 FGFR4 FGR FKBP3 FKBP4 FKBP5 FLRT3 FLT3 FOLH1 FOLR1 FPR3 FRS2 FSHB FSHR FUT3 FZD1 FZD2 FZD3 FZD4 FZD6 FZD8 FZD9 GALP GALR1 GHRHR GHSR GIP GIPR GLP1R GLP2R GLRA2 GLRA3 GLRB GNA13 GNA15 GNAI1 GNAI3 GNAT3 GPC3 GPHB5 GPM6A GPR12 GPR17 GPR18 GPR26 GPR31 GPR37 GPR39 GPR4 GPR55 GPR6 GPR84 GPR87 GRB2 GREB1 GRHL2 GRIA1 GRIA2 GRID1 GRIK3 GRIK4 GRIP1 GRIP2 GRK5 GRK6 GRM4 GRM8 GRP GRPR HCAR1 HCAR2 HCK HCST HEBP1 HELZ2 HMGB2 HMOX1 HPSE HRG HRH3 HYOU1 IAPP ICAM3 IFIH1 IGF1R IGSF1 IL17C IL1B IL1R1 IL21R IL23A IL2RA IL2RB IL2RG IL33 IL3RA IL5RA ILDR1 IPO4 IPO7 IPO9 IRF1 IRF7 IRF9 IRS4 ITGAV ITPR2 IVD KCNA2 KCND2 KCNJ6 KCNK1 KCNQ1 KCNQ2 KCNT1 KCNT2 KCP KISS1 KLK14 KLRB1 KLRF2 KLRG2 LAMP1 LAMP2 LAMP3 LCK LEP LEPR LGI1 LIFR LIMS2 LIN7C LINGO1 LMTK3 LPAR2 LPAR3 LPAR5 LRRC15 LRRC4 LY6E LY6H LY75 LYN LYPD1 LYPD3 LYPD6 MASP1 MC3R MC4R MC5R MCHR1 MED1 MED13 MED14 MED24 MED31 MERTK MIB1 MIB2 MMRN1 MOAP1 MRAP MRAP2 MS4A1 MS4A7 MSLN MSMB MST1R MT1A MUC1 MUC16 MUC5AC MYD88 MYH14 MYO6 NCOA2 NCOA4 NCOA5 NCOA6 NECTIN4 NENF NET1 NETO2 NEU1 NGF NLRC3 NMB NMBR NMU NMUR1 NOS3 NOTUM NPFF NPS NPSR1 NPTN NPTX1 NPTXR NPW NPY1R NPY5R NR0B1 NR0B2 NR1H4 NR2F6 NR4A1 NR5A2 NRG2 NRG3 NRIP1 NSF NUCLEOLIN NXPH1 NXPH2 NXPH4 OLR1 P2RX1 P2RX2 P2RX4 P2RX6 P2RY2 P2RY6 PAGR1 PAK4 PALM PAQR5 PAQR7 PAQR8 PATE4 PDPK1 PDYN PELP1 PER1 PILRB PLAC1 PLIN3 PNOC PPARG PPID PRAME PREX2 PRG4 PRLHR PRLR PROK1 PROK2 PROM1 PROX1 PRR7 PSCA PTAFR PTH1R PTK7 PYY QRFPR RAB26 RAMP1 RAN RARA RARG RBAK REEP1 REEP4 REEP5 REEP6 RET RFFL RGP1 RGS20 RHOC RHOD RIC3 RIGI RIPK2 RNF34 RNF43 ROBO1 ROBO2 ROBO3 ROBO4 ROR2 RSPO2 RSPO3 RTP1 RTP2 RTP3 RTP4 RXFP1 RXFP2 RXRG RYR1 RYR2 S1PR1 S1PR3 S1PR5 SAA1 SCRT2 SCTR SDC1 SFRP2 SGK2 SGK3 SHB SHC2 SHC3 SHH SIN3A SKIL SLAMF6 SLAMF7 SLC34A2 SLC39A6 SLC44A4 SLIT1 SLIT3 SLITRK6 SMO SMS SNTG1 SNTG2 SNX27 SNX4 SRC SRR SSR1 SSR2 SSR3 SSR4 SSTR2 STAB1 STAB2 STAM2 STAT1 STIP1 STK3 STK4 STRN STYK1 SURF4 SYNE4 SYT1 TAAR1 TAAR2 TAAR6 TAAR9 TACSTD2 TAMALIN TBL1X TBL1Y TEK TFRC TGFA TGFB2 TLR1 TLR3 TLR5 TLR7 TLR8 TMED2 TMED9 TMEFF2 TNFRSF17 TNFRSF8 TNFSF8 TPBG TRAF2 TRAF4 TRH TRPC1 TRPC7 TRRAP TSHB TWSG1 UBE3A UCN3 UFL1 UNC5A UNC5B UNC5C USH1C UTS2B VAMP7 VAMP8 VASP VCAM1 VCP VDR VEGFA VEGFD VIP VIPR1 VPS4B VTA1 WASF3 WIPF2 WNT11 WNT2 WNT3 WNT3A WNT4 WNT5A WNT5B WNT7A WNT7B WNT8A XCL1 XCL2 XCR1 XIAP XK XPR1

Column: pone.0296511.s005.xlsx-BRCA_vs_CervixUteri-HugoSymbol
Genes (585): AAGAB ACHE ACKR1 ADAM2 ADAM9 ADM2 ADRB1 ADRB2 ADRB3 ADRM1 AFP AGR3 AGTR1 AGTR2 AHR AIRE AKAP5 ALCAM ANPEP ANXA1 AP2B1 AP2S1 APH1A APOBR APOC3 APOE ARRB1 ARRB2 ASTL ASXL2 ATAD2 B3GALT5 BCAM BCAR3 BECN2 BFAR BID BIRC2 BIRC3 BLK BMP10 BMP5 BMPR2 BSG BTK BTLA C1QBP C5AR2 CA6 CA9 CABP1 CALCR CALR CASP8 CCKBR CCL14 CCL15 CCL16 CCL19 CCL20 CCL23 CCL25 CCL28 CCL5 CCL8 CCN5 CCR1 CCR10 CCR2 CCR3 CCR4 CCR5 CCR6 CCR8 CD180 CD19 CD1B CD1C CD2 CD209 CD22 CD24 CD248 CD276 CD28 CD36 CD37 CD38 CD3D CD3E CD3G CD4 CD44 CD46 CD48 CD6 CD74 CD80 CD86 CD8A CDH3 CEACAM6 CHMP3 CLCN3 CLDN18 CLDN4 CLDN6 CLIC6 CNIH2 CNIH4 CNOT6 CNOT9 CNPY3 CNR1 CNR2 CNTFR COMP COPA COPB2 COPE COPG1 COPG2 COPZ1 CR2 CREB3 CRHBP CRIPTO CSF1R CSF3R CSN2 CTLA4 CXCL5 CXCL9 CXCR2 CXCR3 CXCR4 CXCR6 DACT2 DAXX DCAF6 DCDC2 DCTN4 DCTN5 DDB1 DDR1 DLG4 DLK1 DLL1 DLL3 DRD4 DRD5 ECE2 EDA EDAR EDF1 EDN2 EDN3 EDNRA EDNRB EFNA1 EFNA3 EFNA4 EFR3A EFR3B ENAH ENPP4 ENY2 EPCAM EPGN EPHA2 EPHA5 EPHA8 EPHB3 EPOR ERBB2 ERBB3 ERBB4 ERBIN EVL EYA4 F3 FABP4 FADD FAF1 FAP FBLN5 FBN1 FCER2 FCHO1 FCRL1 FCRL2 FCRL3 FCRL4 FCRL5 FFAR2 FFAR3 FFAR4 FGF1 FGF19 FGF21 FGF23 FGF3 FGF4 FGF5 FGF7 FGF9 FGFR4 FKBP3 FKBP4 FLNA FLRT3 FLT3 FOLH1 FOLR2 FPR3 FRS2 FSHR FUT3 FZD1 FZD10 FZD6 FZD7 FZD8 FZD9 GALR1 GALR2 GAS6 GDF2 GHRHR GHSR GIP GLP1R GLP2R GLRA3 GLRB GNA13 GNAI3 GNAQ GNAT3 GPC3 GPHB5 GPR12 GPR17 GPR26 GPR31 GPR34 GPR37 GPR39 GPR6 GPR78 GPR84 GPR87 GPSM1 GPX1 GRB2 GRHL2 GRIA1 GRIA2 GRID1 GRIK2 GRIK3 GRIK4 GRIK5 GRIP1 GRIP2 GRK6 GRM4 GRM6 GRM7 GRM8 GRP GRPR GULP1 HAP1 HCAR1 HCAR2 HCK HCST HEBP1 HELZ2 HIP1 HMGB2 HMOX1 HRH3 HYOU1 IAPP ICAM1 ICAM3 IFIH1 IGF1R IGSF1 IHH IL1B IL1R2 IL21R IL2RA IL2RB IL2RG IL3 IL4 IL5RA ILDR1 INSR IPO4 IPO7 IPO9 IRF1 IRF7 IRF9 ITGAV ITPR1 ITPR2 IVD KAT2A KCNA1 KCND2 KCNJ6 KCNK1 KCNK2 KCNQ2 KCNQ3 KCNT1 KCTD8 KISS1 KIT KLK14 KLRB1 KLRG2 LAIR1 LAMP1 LAMP2 LAMP3 LCK LEP LGI1 LIFR LIMS2 LIN7C LINGO1 LIPI LPAR1 LPAR2 LRRC15 LRRK2 LY6E LY6H LY75 LY9 LYN LYNX1 LYPD1 LYPD3 LYPD6 MAL MARCO MASP1 MC4R MCHR1 MED1 MED13 MED14 MET MIB2 MMRN1 MOAP1 MS4A1 MS4A7 MSLN MSMB MT1A MUC1 MUC4 MUSK MYD88 MYH14 MYO6 NCAM1 NCOA2 NCOA4 NCOA5 NCOA6 NCOA7 NENF NET1 NETO2 NEU1 NEU2 NGF NLGN2 NMS NPFF NPS NPTX1 NPY1R NPY2R NPY5R NR0B1 NR2F6 NR4A1 NRG2 NRG3 NRIP1 NSF NSG1 NT5E NTRK1 NTRK2 NUCLEOLIN NXPH1 NXPH4 OLR1 OXER1 P2RX1 P2RX4 P2RY1 P2RY6 P2RY8 PAK4 PAK5 PALM PAQR5 PDYN PEA15 PENK PER1 PEX19 PILRB PLAC1 PLCG2 PLCL1 PMEL PNOC PODXL PPID PRAME PRG4 PRLHR PRLR PROK1 PROM1 PSCA PTAFR PTH1R PTH2R PYY QRFPR RAB26 RAMP1 RAN RARA RBAK REEP1 REEP3 REEP5 REEP6 RET RGP1 RGS17 RHOA RHOC RIC3 RIGI RIPK1 RIPK2 RNF34 RNF41 RNF43 ROBO2 ROBO3 RSPO1 RSPO2 RSPO3 RTP3 RTP4 RXFP1 RXRG RYR1 RYR2 S1PR5 SAA1 SCTR SDC1 SFRP2 SGK3 SHB SHC2 SHC3 SHH SKIL SLAMF6 SLAMF7 SLC39A6 SLC44A4 SLIT1 SLIT2 SLITRK6 SMS SNF8 SNTG1 SNTG2 SNX2 SNX27 SNX4 SNX6 SRR SSR1 SSR2 SSR3 SSR4 SSTR2 STAB2 STAT1 STEAP1 STIP1 STK4 SURF4 SYNE4 SYT1 TAAR5 TAAR6 TAAR8 TAAR9 TAMALIN TARM1 TBK1 TBL1Y TFRC TLR1 TLR2 TLR3 TLR7 TLR8 TM4SF1 TMED2 TMED9 TMEFF2 TMIE TNFRSF17 TNFRSF8 TNFSF8 TNPO1 TPBG TRAF2 TRAF4 TRAK1 TRH TRIO TRIP4 TRPC1 TRPC3 TRPC4 TRRAP TSHB TUB UBE3A UCN2 UCN3 UFL1 UNC5A UNC5B USH1C UTS2B VAMP7 VAMP8 VASP VCAM1 VCP VDR VEGFD VIP VIPR1 VIPR2 VTA1 WASHC1 WIPF2 WIPI1 WNT16 WNT2 WNT2B WNT3 WNT3A WNT7B XCL2 XIAP XPR1

Column: pone.0296511.s005.xlsx-BRCA_vs_Colon-HugoSymbol
Genes (622): AAGAB ACE ACHE ACKR2 ACVR1 ADAM2 ADAM9 ADM2 ADRB1 ADRB3 AFP AGR3 AGTR1 AGTR2 AHR AIRE AJUBA AKAP5 ALCAM ANXA2 AP2B1 AP2S1 APH1A APH1B APOA1 APOB APOBR APOC3 APOE ASTL ASXL2 ATAD2 BCAM BCAR3 BECN2 BFAR BID BMP10 BMP3 BMPR2 BMX BRS3 BTK BTLA C1QBP C5AR2 CA6 CA9 CABP1 CALCB CALCR CALR CASP8 CASR CAV3 CCKAR CCKBR CCL1 CCL13 CCL15 CCL16 CCL19 CCL20 CCL21 CCL23 CCL5 CCN5 CCR1 CCR10 CCR2 CCR3 CCR4 CCR5 CCR6 CCR7 CCR8 CCR9 CD163 CD180 CD1A CD1B CD1C CD1D CD2 CD22 CD24 CD276 CD28 CD36 CD3D CD3E CD3G CD4 CD44 CD46 CD48 CD6 CD70 CD74 CD79B CD80 CD86 CD8A CD8B CDH3 CEACAM5 CEACAM6 CGB3 CHMP5 CHST4 CLCN3 CLDN6 CLIC6 CMKLR2 CNIH2 CNIH3 CNIH4 CNOT6 CNOT9 CNPY3 CNR1 CNR2 COMP COPA COPB2 COPE COPG1 COPG2 COPZ1 CR1L CR2 CRIPTO CSF1R CSN2 CSPG4 CTLA4 CXCL2 CXCL3 CXCL5 CXCL9 CXCR3 CXCR4 CXCR6 DAPK1 DAXX DCAF6 DCDC2 DCTN4 DCTN5 DDB1 DDR1 DDR2 DGKQ DHX58 DLG2 DLK1 DLL1 DLL3 DOCK3 DRD2 DRD5 ECE2 EDF1 EDN2 EDN3 EDNRA EFNA1 EFNA2 EFNA3 EFNA4 EFNA5 EFNB3 EFR3A EFR3B ENAH ENY2 EPGN EPHA5 EPHA6 EPHA7 EPHA8 EPHB3 EPHB4 ERBB2 ERBB3 ERBB4 EVL F3 FABP4 FADD FAP FBN1 FCAR FCHO1 FCRL2 FCRL3 FFAR2 FFAR3 FFAR4 FGF1 FGF10 FGF19 FGF2 FGF20 FGF21 FGF23 FGF3 FGF4 FGF5 FGF7 FGF9 FKBP3 FKBP4 FKBP5 FLNA FLRT3 FLT3 FOLH1 FOLR1 FPR3 FRS2 FSHB FSHR FUT3 FXYD5 FZD1 FZD10 FZD2 FZD3 FZD5 FZD6 FZD9 GAB2 GALP GALR1 GALR2 GGA2 GHRHR GHSR GIP GIPR GLP1R GLP2R GLRA2 GLRA3 GLRB GNA15 GNAI1 GNAI3 GNAT3 GNRHR GPC3 GPM6A GPNMB GPR12 GPR17 GPR18 GPR26 GPR31 GPR35 GPR37 GPR6 GPR78 GPR84 GPR87 GPX1 GRAP GRB2 GREB1 GRHL2 GRIA1 GRIA2 GRIK1 GRIK2 GRIK4 GRIK5 GRK5 GRM1 GRM4 GRM5 GRM7 GRP GRPR HAP1 HCAR1 HCAR2 HCK HCST HEBP1 HELZ2 HIP1 HMGB2 HMOX1 HRH3 HYOU1 IAPP ICAM1 ICAM3 IFIH1 IGF1R IGF2 IGSF1 IHH IL17C IL1R2 IL21R IL23A IL2RA IL2RB ILDR1 INSL5 IPO4 IPO7 IPO9 IRF7 IRF9 IRS4 ITGAV ITPR2 KAT6A KCNA1 KCNA2 KCND2 KCNJ6 KCNK1 KCNK2 KCNQ2 KCNQ3 KCNQ4 KCNT1 KCNT2 KCP KCTD8 KDR KISS1 KLK14 KLRG2 KNG1 L1CAM LAIR1 LAMP1 LAMP2 LAMP3 LAT LCK LEP LGI1 LGR6 LIMS2 LIN7A LINGO1 LIPI LMTK3 LPAR2 LPAR3 LRRC15 LRRC4 LTK LY6E LY6H LY75 LYN LYPD3 LYPD6 MAL MASP1 MC3R MC5R MCHR1 MCHR2 MED1 MED13 MED14 MED31 MED6 MET MIB1 MIB2 MMRN1 MS4A1 MS4A7 MSLN MSMB MSRB3 MUC1 MUC16 MUC4 MUC5AC MUSK MYO6 NCAM1 NCOA2 NCOA4 NCOA6 NECTIN4 NENF NET1 NETO2 NEU1 NEU2 NGF NLGN2 NLRP9 NMB NMBR NMU NOTCH3 NOTUM NPFF NPS NPTX1 NPW NPY1R NPY2R NPY4R NPY5R NR0B1 NR0B2 NR1H4 NR2E3 NR4A1 NR5A2 NRBF2 NRG3 NRIP1 NRP1 NRP2 NSF NTRK1 NTRK2 NUCLEOLIN NXPH1 NXPH2 NXPH4 OLR1 P2RX1 P2RX6 P2RY1 P2RY2 P2RY6 P2RY8 PAK4 PAK5 PAQR8 PAQR9 PATE4 PDYN PEA15 PENK PER1 PEX19 PLA1A PLAC1 PLCE1 PLIN3 PMEL PODXL PPARA PRAME PRG4 PRLHR PRLR PROK1 PROK2 PROM1 PRR7 PSCA PTAFR PTH1R PTH2R PTK7 PYY QRFPR RAB26 RAB7B RACK1 RAMP1 RAMP2 RAMP3 RAN RARA RARG REEP1 REEP2 REEP5 REEP6 REPS1 RET RGS2 RGS20 RHOA RHOC RHOD RIC3 RIGI RIPK2 RNF43 ROBO2 ROBO3 ROR2 RSPO2 RSPO3 RSPO4 RTP1 RTP2 RTP3 RTP4 RXRG RYR1 RYR2 S1PR3 S1PR5 SAA1 SCRT2 SCTR SDC1 SFRP1 SFRP2 SGK2 SGK3 SHB SHH SKIL SLAMF6 SLAMF7 SLC34A2 SLC39A6 SLC3A2 SLIT1 SLITRK6 SMS SNTG1 SNX4 SOCS3 SRR SSR1 SSR2 SSR3 SSR4 SSTR2 STAB1 STAB2 STAM2 STAT1 STIP1 STK3 STK4 STRN SURF4 SYNE4 SYT1 SYTL1 TAAR1 TAAR6 TAAR8 TACSTD2 TAF10 TAMALIN TARM1 TBK1 TBL1X TGFB2 TINAG TLR1 TLR5 TLR7 TLR8 TM4SF1 TMC1 TMED2 TMED9 TMEFF2 TMIE TNFRSF8 TNFSF8 TPBG TRAF2 TRAF4 TRH TRPC1 TRPC4 TRPC7 TRRAP TSHB UBE3A UCN3 UFL1 UNC5A UNC5B UNC5C USH1C UTS2B VAMP7 VAMP8 VCAM1 VCP VEGFC VIP VIPR1 VIPR2 VTA1 WDR35 WIPF2 WNT1 WNT11 WNT16 WNT2 WNT3 WNT3A WNT4 WNT5A WNT5B WNT6 WNT7A WNT7B WNT9A XCL1 XCL2 XCR1 XIAP XK XPR1

Column: pone.0296511.s005.xlsx-BRCA_vs_Esophagus-HugoSymbol
Genes (618): AAGAB ACE ACKR1 ACKR2 ACVR1 ADAM2 ADAM9 ADM2 ADRB2 ADRB3 AFP AGR3 AGRP AGTR1 AHR AIRE AKAP5 ALCAM ANPEP ANXA1 AP2B1 APH1A APH1B APOBR APOE ASTL ATAD2 AZIN2 B3GALT5 BANK1 BCAM BCAR3 BECN2 BFAR BID BIRC2 BIRC3 BMP10 BMP3 BMPR2 BRS3 BSG BTK BTLA C5AR1 C5AR2 CA6 CA9 CABP1 CALCA CALCB CALCR CALR CARD9 CASP8 CAV3 CCKAR CCL1 CCL14 CCL15 CCL16 CCL19 CCL21 CCL23 CCL25 CCL28 CCL5 CCL8 CCN5 CCR1 CCR10 CCR2 CCR3 CCR4 CCR5 CCR6 CCR7 CCR8 CCRL2 CD180 CD19 CD1B CD1C CD2 CD22 CD24 CD244 CD27 CD276 CD28 CD36 CD37 CD3D CD3E CD3G CD4 CD44 CD46 CD48 CD6 CD70 CD74 CD79B CD80 CD86 CD8A CD8B CDH3 CDON CEACAM5 CFLAR CHST4 CLCN3 CLDN18 CLDN4 CLDN6 CLIC6 CNIH2 CNIH3 CNIH4 CNOT6 CNOT9 CNPY3 CNR1 CNR2 COMP COPA COPB2 COPG1 COPG2 COPZ1 CR1L CR2 CSF1R CSF3R CSN2 CSPG4 CTLA4 CXCL2 CXCL3 CXCL5 CXCL6 CXCL9 CXCR2 CXCR3 CXCR4 CXCR6 DACT2 DAPK2 DAXX DCAF6 DCDC2 DCTN4 DDB1 DDR1 DDR2 DHX58 DLG2 DLK1 DLL1 DLL3 DOCK3 DRD2 DRD4 DRD5 DTNA ECE1 ECE2 EDA EDAR EDF1 EDN3 EDNRA EFNA1 EFNA3 EFNA4 EFNA5 EFNB3 EFR3A EFR3B ENAH ENPP3 ENPP4 ENY2 EPCAM EPGN EPHA1 EPHA2 EPHA5 EPHA7 EPHA8 EPHB1 EPHB2 EPHB3 EPHB4 ERBB2 ERBB3 ERBB4 ERBIN EVL FABP4 FADD FAP FBN1 FCAR FCER2 FCHO1 FCRL1 FCRL3 FCRL4 FCRL5 FFAR2 FFAR3 FFAR4 FGF1 FGF10 FGF19 FGF20 FGF21 FGF23 FGF3 FGF4 FGF5 FGF6 FGF7 FGFR3 FGFR4 FKBP3 FKBP4 FKBP5 FLNA FLRT3 FLT3 FOLH1 FOLR1 FPR3 FRS2 FSHB FSHR FUT3 FXYD5 FZD1 FZD10 FZD2 FZD6 FZD8 FZD9 GALP GALR1 GALR2 GAS6 GGA2 GHSR GIP GIPC3 GLP1R GLP2R GLRA2 GLRA3 GLRB GNA13 GNA15 GNAI1 GNAT3 GPC2 GPC3 GPM6A GPNMB GPR12 GPR17 GPR18 GPR26 GPR31 GPR34 GPR39 GPR6 GPR84 GPR87 GRAP GRB2 GREB1 GRHL2 GRIA1 GRIA2 GRIA3 GRIA4 GRID2 GRIK1 GRIK2 GRIK3 GRIK4 GRIK5 GRIP2 GRK5 GRM1 GRM4 GRM5 GRM8 GRP GRPR HCAR1 HCAR2 HCAR3 HCK HCST HEBP1 HELZ2 HIP1 HMGB2 HMOX1 HRG HRH3 HYOU1 IAPP ICAM1 ICAM3 IFIH1 IGF1R IGF2 IGSF1 IHH IL1B IL1R2 IL21R IL2RA IL2RB IL2RG IL33 ILDR1 INSL5 INSR IPO4 IPO9 IRF1 IRF7 IRF9 IRS4 ITGAV ITK ITPR2 IVD KAT6A KCNA1 KCNA2 KCND2 KCNJ6 KCNK1 KCNK2 KCNQ1 KCNQ3 KCNQ4 KCNT1 KCNT2 KCTD8 KISS1 KLK14 KLRB1 KLRG2 L1CAM LAIR1 LAMP1 LAMP2 LAMP3 LCK LEP LGR5 LIMS1 LIMS2 LIN7A LINGO1 LIPI LMTK3 LPAR2 LPAR5 LRRC15 LRRK2 LY6E LY6H LY75 LY9 LYN LYNX1 LYPD1 LYPD3 LYPD6 MAL MASP1 MC3R MC4R MCHR1 MCHR2 MED1 MED13 MED14 MET MIB1 MIB2 MMRN1 MRAP2 MS4A1 MS4A7 MSLN MSMB MSRB3 MUC1 MUC16 MUC4 MUSK MYO6 NCAM1 NCOA2 NCOA5 NCOA6 NENF NETO2 NEU1 NEU2 NLRC3 NLRP3 NMB NMBR NMU NMUR1 NOTUM NPAS2 NPFF NPS NPW NPY NPY1R NPY2R NPY5R NR0B1 NR4A1 NR5A2 NRBF2 NRG1 NRG3 NRIP1 NRP1 NRP2 NSF NSG1 NTRK1 NTRK2 NUCLEOLIN NXPH1 NXPH2 NXPH4 OLR1 P2RX1 P2RX2 P2RX4 P2RX7 P2RY1 P2RY6 P2RY8 PAK4 PAQR8 PDGFC PDYN PER1 PEX19 PLA1A PLAC1 PLCG2 PMEL PNOC PODXL PPARG PRAME PRLHR PRLR PROK1 PROK2 PROM1 PRR7 PSCA PTAFR PTH1R PTH2R PTK7 PYY QRFPR RAB26 RACK1 RAMP1 RAPSN RARA REEP2 REEP5 REEP6 RET RGMB RGS1 RGS2 RHOC RIC3 RIGI RIPK2 RNF43 ROBO2 ROBO3 RORA RSPO2 RSPO3 RTP1 RTP2 RTP3 RTP4 RXRG RYR2 S1PR3 S1PR5 SAA1 SCRT2 SFRP1 SFRP2 SGK3 SHH SIN3A SKIL SLAMF6 SLAMF7 SLC34A2 SLC39A6 SLC3A2 SLC44A4 SLIT1 SLIT2 SLITRK6 SMS SNTG2 SNX4 SNX6 SSR1 SSR2 SSR3 SSR4 SSTR2 STAB1 STAB2 STAM2 STAT1 STIP1 STK3 STK4 SURF4 SYNE4 SYT1 SYTL1 TAAR2 TAAR6 TAAR8 TAAR9 TAMALIN TBK1 TEC TFRC TGFB2 TINAG TLR1 TLR2 TLR4 TLR5 TLR7 TLR8 TM4SF1 TMC1 TMED2 TMED9 TMEFF2 TMIE TNFRSF17 TNFSF8 TRAF2 TRAF4 TRH TRPC1 TRPC3 TRPC5 TRPC6 TRPC7 TRRAP TSHB TSHR UBE3A UCN2 UCN3 UNC5A UNC5B UNC5C USH1C UTS2B UVRAG VAMP7 VAMP8 VCAM1 VDR VEGFD VIP VIPR1 VIPR2 VTA1 WDR35 WIPF2 WIPI1 WNT11 WNT2 WNT3 WNT5B WNT7B XCL1 XCL2 XCR1 XIAP XK XPR1

Column: pone.0296511.s005.xlsx-BRCA_vs_FallopianTube-HugoSymbol
Genes (575): AAGAB ACE ACKR1 ADAM2 ADAM9 ADM2 ADRB1 ADRB3 AFP AGR3 AGTR1 AGTR2 AHR AIRE AKAP5 ALCAM AMHR2 ANPEP ANXA2 AP2B1 AP2S1 APH1A APOBR APOE ARRB1 ASXL2 ATAD1 ATAD2 B3GALT5 BCAM BCAR3 BCL10 BECN2 BFAR BID BIRC2 BIRC3 BMP10 BMP5 BMPR2 BMX BRS3 BTK BTLA C1QBP C5AR1 C5AR2 CA6 CA9 CABP1 CALCR CALR CASP8 CCKAR CCKBR CCL14 CCL15 CCL16 CCL19 CCL21 CCL23 CCL25 CCL28 CCL5 CCN1 CCR10 CCR4 CCR5 CCR6 CCR8 CD163 CD180 CD1A CD2 CD22 CD24 CD276 CD36 CD3D CD3E CD3G CD4 CD44 CD46 CD48 CD5L CD6 CD74 CD80 CD86 CD8A CD8B CDH3 CDON CEACAM5 CEACAM6 CHMP3 CHMP5 CLCN3 CLDN18 CLDN4 CLDN6 CLIC6 CNIH2 CNIH3 CNIH4 CNOT1 CNOT6 CNOT9 CNPY3 CNR1 CNR2 COMP COPA COPB2 COPE COPG1 COPG2 COPZ1 CR1 CR2 CREB3 CRHBP CRYM CSF1R CSF3R CSN2 CXCL2 CXCL3 CXCL5 CXCL6 CXCL9 CXCR1 CXCR2 CXCR3 CXCR4 DACT2 DAPK2 DAXX DCAF6 DCDC2 DCTN4 DCTN5 DDB1 DDR1 DHX58 DLG1 DLG4 DLK1 DLL1 DLL3 DRD3 DRD5 ECE2 EDA EDAR EDF1 EDN2 EDN3 EDNRB EFNA1 EFNA3 EFNA4 EFNA5 EFR3A EFR3B ENAH ENPP4 ENY2 EPCAM EPGN EPHA4 EPHA8 EPHB3 EPOR ERBB2 ERBB3 ERBB4 ERBIN ESPN EVL EYA4 F3 FABP4 FADD FAF1 FAP FBLN5 FBN1 FCAR FCRL3 FCRL4 FES FFAR1 FFAR4 FGF1 FGF10 FGF19 FGF21 FGF23 FGF3 FGF4 FGF7 FGF9 FGFR2 FGFR3 FGFR4 FGR FKBP3 FKBP4 FKBP5 FLNA FLRT3 FLT3 FOLH1 FPR1 FPR2 FPR3 FRS2 FSHB FSHR FUT3 FXYD5 FZD1 FZD6 GALP GALR1 GAS6 GDF2 GHSR GIP GIPR GLP1R GLP2R GLRA3 GLRB GNA13 GNA15 GNAI3 GNAT3 GPNMB GPR12 GPR17 GPR18 GPR26 GPR31 GPR32 GPR35 GPR37 GPR55 GPR6 GPR87 GPX1 GRB2 GRHL2 GRIA1 GRID1 GRIK1 GRIK3 GRIK4 GRIK5 GRIP1 GRIP2 GRK5 GRK6 GRM4 GRM6 GRP GRPR HCAR1 HCAR2 HCST HEBP1 HELZ2 HIP1 HMGB2 HRG HRH3 HYOU1 IAPP ICAM3 IFIH1 IGF1R IGSF1 IHH IL1R2 IL21R IL2RA IL2RB IL2RG IL33 IL4 IL5RA ILDR1 INSL3 INSL5 IPO4 IPO7 IPO9 IRF1 IRF7 IRF9 ITCH ITGAV ITPR2 KAT2A KAT6A KCNJ6 KCNK1 KCNK2 KCNQ3 KCNQ4 KCNT1 KCNT2 KCP KCTD8 KISS1 KIT KLK14 KLRG2 LAIR1 LAMP1 LAMP2 LAMP3 LCK LEP LGR4 LGR5 LIFR LIMS2 LIN7C LINGO1 LIPI LMTK3 LPAR2 LPAR5 LRRC15 LY6E LY75 LYN LYNX1 LYPD3 LYPD6 MAL MARCO MASP1 MC5R MED1 MED13 MED14 MED24 MERTK MET MIB1 MIB2 MMRN1 MS4A1 MS4A7 MSMB MSRB3 MST1R MT1A MUC1 MUC4 MUC5AC MYD88 MYH14 MYO6 NCAM1 NCOA2 NCOA4 NCOA6 NECTIN4 NENF NET1 NETO2 NEU1 NEU2 NGF NLGN2 NLRP9 NMS NMU NMUR1 NPFF NPS NPTX1 NPW NPY1R NPY2R NR0B1 NR1H4 NR2C1 NR2F6 NR4A1 NR4A2 NRG1 NRG4 NRIP1 NSF NSG1 NTRK1 NTRK2 NUCLEOLIN NXPH1 NXPH4 OLR1 OPN5 P2RX1 P2RX2 P2RX4 P2RX6 P2RY2 P2RY6 P2RY8 PAK4 PAQR5 PDYN PEA15 PER1 PEX19 PILRB PLAC1 PLIN3 PNRC2 PPID PRAME PRG4 PRLHR PRLR PROK1 PROK2 PROM1 PSCA PTAFR PTH1R PTH2R PTK7 PYY RAB26 RACK1 RAMP1 RAN RARA REEP3 REEP4 REEP5 REEP6 RET RFFL RGS1 RGS2 RHOA RHOC RHOD RIC3 RIGI RIPK2 RNF34 RNF43 ROBO1 ROBO2 ROBO3 RSPO1 RSPO3 RTP3 RTP4 RXFP1 RXFP2 RXRG RYR1 RYR2 S1PR5 SAA1 SDC1 SFRP1 SFRP2 SGK3 SHB SHC2 SHC3 SKIL SLAMF7 SLC34A2 SLC39A6 SLC3A2 SLC44A4 SLIT1 SLIT2 SLITRK6 SMS SNF8 SNTG1 SNTG2 SNX27 SNX4 SNX6 SOCS3 SRR SSR1 SSR2 SSR3 SSR4 SSTR2 STAB1 STAM2 STAT1 STIP1 STK4 STRN STYK1 SURF4 SYNE4 SYT1 SYTL1 TAAR2 TAAR5 TAAR6 TAAR8 TAAR9 TACSTD2 TAMALIN TBK1 TGFA TGFB2 TINAG TLR5 TLR7 TM4SF1 TMED2 TMED9 TMEFF2 TNFRSF17 TNPO1 TPBG TRAF2 TRAF4 TRAK1 TRH TRPC1 TRPC3 TRPC4 TSHB TSHR TUB TXK UBE3A UCN3 UNC5A UNC5B UTS2B VAMP7 VAMP8 VCP VDR VIP VIPR1 VPS4B VTA1 WASF3 WASHC1 WDR19 WIPF2 WIPI1 WNT1 WNT2 WNT2B WNT3 WNT5A WNT7B WNT8A WNT9B XCR1 XIAP XPR1

Column: pone.0296511.s005.xlsx-BRCA_vs_Heart-HugoSymbol
Genes (701): AAGAB ACE ACHE ACKR2 ACTN4 ADA ADAM2 ADCY2 ADCY6 ADM2 ADRB1 ADRB2 AFP AGR3 AGTR1 AGTR2 AHR AHRR AIRE AJUBA AKAP5 ALCAM AMHR2 ANO2 ANPEP ANXA2 AP2B1 AP2S1 APH1A APH1B APOA1 APOB APOBR APOE ARRB1 ASTL ASXL2 ATAD2 B3GALT5 BAG3 BANK1 BCAM BCAR3 BCL10 BECN2 BFAR BIRC3 BLK BMP10 BMP3 BMP5 BMX BOK BRS3 BSG BTK BTLA C5AR2 CA6 CA9 CABP1 CALCA CALCR CALR CASP8 CAV3 CBLN1 CCKAR CCKBR CCL1 CCL13 CCL16 CCL19 CCL20 CCL25 CCL28 CCL5 CCL8 CCN5 CCR1 CCR10 CCR2 CCR3 CCR4 CCR5 CCR6 CCR7 CCR8 CD180 CD19 CD1A CD1B CD1C CD2 CD22 CD24 CD27 CD276 CD28 CD36 CD37 CD3D CD3E CD3G CD4 CD44 CD46 CD48 CD5L CD6 CD69 CD70 CD74 CD80 CD86 CD8A CD8B CDH3 CDON CEACAM5 CEACAM6 CFLAR CGB3 CHST4 CIB2 CLDN18 CLDN4 CLDN6 CLIC6 CNIH2 CNIH3 CNIH4 CNOT1 CNOT6 CNOT9 CNPY3 CNR2 CNTFR COMP COPA COPB2 COPG1 COPG2 COPZ1 CORT CR1L CR2 CRADD CRHBP CRIPTO CRY2 CRYM CSF1R CSN2 CTLA4 CXCL2 CXCL3 CXCL5 CXCL6 CXCL9 CXCR1 CXCR2 CXCR3 CXCR4 CXCR6 DACT2 DAPK1 DAPK2 DAXX DBNL DCDC2 DCTN4 DCTN5 DDB1 DDR1 DHX58 DLG2 DLL1 DLL3 DLL4 DOCK3 DRD1 DRD2 DRD5 DTNA ECE2 EDA EDAR EDN2 EDN3 EDNRB EFNA1 EFNA2 EFNA3 EFNA4 EFNB3 EFR3A EGFR ENAH ENG ENPP3 EPCAM EPHA1 EPHA4 EPHA5 EPHA7 EPHA8 EPHB1 EPHB2 EPHB3 EPHB4 EPOR ERBB2 ERBB3 ERBB4 ERBIN ESPN EVL EYA4 FADD FAP FBLN5 FCAR FCER2 FCHO1 FCRL1 FCRL2 FCRL3 FCRL4 FCRL5 FES FFAR1 FFAR2 FFAR4 FGF1 FGF10 FGF19 FGF20 FGF21 FGF23 FGF3 FGF4 FGF7 FGF8 FGF9 FGFR2 FGFR3 FGFR4 FKBP4 FLRT3 FLT3 FOLH1 FOLR1 FPR2 FPR3 FRS2 FSHB FSHR FUT3 FXYD5 FZD1 FZD10 FZD2 FZD3 FZD6 FZD7 FZD9 GALR1 GALR2 GAS6 GDF11 GDF2 GDF6 GHRHR GHSR GIP GIPR GLP1R GLP2R GLRA2 GLRA3 GNA13 GNA15 GNAI3 GNAQ GNAT3 GNRHR GPC1 GPC2 GPHA2 GPHB5 GPM6A GPR12 GPR17 GPR18 GPR26 GPR3 GPR31 GPR34 GPR37 GPR39 GPR4 GPR52 GPR55 GPR6 GPR61 GPR62 GPR78 GPR84 GPR87 GPSM1 GPX1 GRB2 GREB1 GRHL2 GRIA1 GRIA2 GRIA4 GRIK1 GRIK2 GRIK3 GRIK4 GRIK5 GRIP1 GRIP2 GRK5 GRK6 GRM1 GRM3 GRM4 GRM7 GRP GRPR HAP1 HCAR1 HCAR2 HCAR3 HCK HCST HEBP1 HELZ2 HIP1 HMGB1 HMGB2 HMOX1 HOOK3 HPSE HRG HRH1 HRH2 HRH3 IAPP ICAM3 IFIH1 IGF1R IL17C IL1B IL1R2 IL21R IL23A IL2RA IL2RB IL2RG IL33 IL5RA ILDR1 IPO4 IPO9 IRF1 IRF7 IRF9 IRS4 ITK ITPR1 ITPR2 KAT6A KCNA1 KCNA2 KCND2 KCNJ6 KCNK2 KCNQ1 KCNQ3 KCNT1 KCNT2 KCTD8 KISS1 KIT KLK14 KLRB1 KLRF2 KLRG2 KNG1 LAIR1 LAMP1 LAMP2 LAMP3 LCK LEP LGR5 LIMS2 LIN7B LIN7C LINGO1 LMTK3 LPAR2 LPAR3 LRRC15 LTK LY6E LY6H LY75 LY9 LYN LYNX1 LYPD1 LYPD3 LYPD6 MAGI2 MAL MAML2 MAML3 MASP1 MC3R MC4R MED1 MED13 MED14 MED23 MET MIB1 MIB2 MPDZ MS4A1 MS4A3 MS4A7 MSLN MSMB MSRB3 MST1R MT1A MUC1 MUC16 MUC4 MUC5AC MUSK MYD88 MYLIP MYO6 NCAM1 NCOA2 NCOA5 NCOA6 NCOA7 NCOR1 NECTIN4 NET1 NETO2 NEU1 NGF NLRP3 NMB NMBR NMS NMU NOS3 NOTUM NPAS2 NPFF NPS NPSR1 NPTX1 NPW NPY NPY1R NPY2R NPY4R NPY5R NR0B1 NR0B2 NR2E3 NR4A1 NR5A2 NRBF2 NRG1 NRIP1 NRP2 NSF NTRK1 NTRK2 NUCLEOLIN NXPH1 NXPH2 NXPH4 OLR1 OPN5 OTOF OXGR1 P2RX1 P2RX2 P2RX4 P2RX6 P2RX7 P2RY1 P2RY4 P2RY6 PAGR1 PAK4 PAK5 PAQR5 PAQR6 PAQR7 PAQR9 PATE4 PDGFC PER1 PER2 PLAC1 PLCE1 PLCG2 PLCL1 PLIN3 PMEL PNOC PPARA PRAME PRG4 PRLHR PRLR PROK2 PROM1 PROX1 PRR7 PSCA PTAFR PTH1R PTH2R PTK7 PVR PYY QRFPR RAB26 RAB7B RACK1 RAMP1 RAN RAPSN RARA RARG REEP2 REEP3 REEP4 REEP6 RET RFFL RGS1 RGS20 RHOA RIC3 RIGI RIPK1 RIPK2 RNF34 RNF43 ROBO1 ROBO2 ROBO3 ROBO4 RSPO1 RSPO2 RSPO3 RTP1 RTP2 RTP3 RTP4 RXFP1 RXFP2 RXRG RYR1 RYR2 S1PR1 S1PR4 S1PR5 SAA1 SCTR SDC1 SFRP1 SFRP2 SGK3 SHH SIN3A SKIL SLAMF6 SLAMF7 SLC34A2 SLC39A6 SLC3A2 SLC44A4 SLIT1 SLITRK6 SMS SNTA1 SNTB1 SNX2 SNX27 SNX4 SRC SSR1 SSR2 SSR4 SSTR2 STAB1 STAM2 STAT1 STEAP1 STK3 STK4 STRC STYK1 SURF4 SYNE4 SYT1 SYTL1 TAAR1 TAAR2 TAAR6 TAAR9 TACSTD2 TAF4 TAMALIN TBK1 TBL1X TBL1Y TECTA TEK TGFA TGFB2 TINAG TLR1 TLR3 TLR5 TLR7 TLR8 TM4SF1 TMC1 TMC8 TMED2 TMED9 TMEFF2 TMIE TNFRSF17 TNFSF8 TPBG TRAF2 TRAF4 TRAF5 TRAK1 TRH TRPC1 TRPC4 TRPC5 TRPC6 TRPC7 TRRAP TSHB TUB TWSG1 UCN3 UNC5A USH1C UTS2B UVRAG VAMP7 VAMP8 VASP VCAM1 VDR VEGFA VEGFD VIP VIPR2 VPS4B VTA1 WASF1 WDR35 WHRN WIPF2 WNT2 WNT3 WNT3A WNT4 WNT5A WNT7A WNT7B WNT8B WNT9B XCL1 XCL2 XCR1 XIAP XK

Column: pone.0296511.s005.xlsx-BRCA_vs_Kidney-HugoSymbol
Genes (607): AAGAB ACE ACHE ACKR2 ACKR3 ACVR1 ADAM2 ADAM9 ADCY2 AFP AGR3 AGRP AGTR1 AHR AIRE AKAP5 ALCAM ANO2 ANPEP ANXA1 ANXA2 AP2B1 APH1A APH1B APOBR APOC3 ARRB1 ASTL ASXL2 ATAD1 ATAD2 AXL B3GALT5 BCL10 BECN2 BFAR BID BLK BMP10 BMP3 BMP6 BMPR2 BTK BTLA C5AR2 CA6 CA9 CABP1 CALCA CALCB CALCR CALR CAPZB CASR CAV3 CBLN1 CCKBR CCL13 CCL15 CCL16 CCL19 CCL20 CCL21 CCL23 CCL28 CCL5 CCL8 CCN5 CCR1 CCR10 CCR3 CCR4 CCR5 CCR6 CCR7 CCR8 CCR9 CCRL2 CD180 CD1A CD1B CD2 CD22 CD24 CD276 CD28 CD36 CD3D CD3E CD3G CD4 CD44 CD46 CD48 CD5L CD6 CD74 CD80 CD86 CD8A CD99 CDH3 CDH6 CDON CEACAM5 CEACAM6 CHMP3 CHST4 CLCN3 CLDN18 CLDN4 CLDN6 CLIC6 CMKLR2 CNIH2 CNIH4 CNOT6 CNOT9 CNPY3 COMP COPA COPB2 COPG1 COPG2 COPZ1 CR1 CRHBP CRIPTO CRYM CSF1R CSN2 CXCL2 CXCL3 CXCL5 CXCL6 CXCL9 CXCR3 CXCR4 CXCR6 DAB2 DACT2 DAPK1 DAXX DCAF6 DCDC2 DCTN1 DCTN4 DCTN5 DDB1 DDR1 DDR2 DDX3X DLG1 DLK1 DLL1 DLL3 DRD5 DTNA ECE1 ECE2 EDN2 EDN3 EDNRA EDNRB EFNA3 EFNA4 EFNB1 EFNB3 EFR3A EFR3B EGFR EMSY ENAH ENG EP300 EPCAM EPGN EPHA2 EPHA3 EPHA7 EPHA8 EPHB1 EPHB3 EPHB4 EPOR ERBB2 ERBB3 ERBB4 ERBIN EVL EYA4 FABP4 FADD FAP FBLN5 FBN1 FCAR FCHO1 FCRL4 FCRL5 FEM1B FFAR2 FFAR4 FGF1 FGF10 FGF19 FGF21 FGF3 FGF4 FGF6 FGF9 FGFR3 FGFR4 FKBP4 FLRT3 FLT3 FOLR1 FPR3 FRS2 FSHB FSHR FXYD5 FZD1 FZD10 FZD2 FZD3 FZD6 FZD7 FZD9 GAB2 GALP GALR1 GDF2 GHRHR GHSR GIP GLP1R GLRA3 GLRB GNA12 GNA13 GNA15 GNAI1 GNAI3 GNAQ GNAT3 GPC2 GPHA2 GPNMB GPR12 GPR17 GPR18 GPR26 GPR31 GPR34 GPR35 GPR37 GPR4 GPR55 GPR6 GPR78 GPR87 GRB2 GREB1 GRHL2 GRIA1 GRIA2 GRIK1 GRIK2 GRIK3 GRIK4 GRIK5 GRIP1 GRIP2 GRK6 GRM1 GRM3 GRM4 GRM5 GRM7 GRP GRPR GULP1 HAP1 HCAR1 HCK HCST HEBP1 HELZ2 HGF HMGB2 HOOK3 HRG HRH3 IAPP IFIH1 IGF1R IGSF1 IHH IL1R2 IL21R IL2RA IL2RB IL2RG IL33 IL4 INSL5 IPO5 IPO7 IPO9 IRS4 ITCH ITGAV ITPR2 KAT2A KAT6A KCNA1 KCND2 KCNJ6 KCNK1 KCNK2 KCNQ1 KCNQ3 KCNT2 KCP KCTD8 KDM3B KLK14 KLRF1 KLRG2 KMT2C KNG1 L1CAM LAIR1 LAMP2 LAMP3 LAT LEP LGI1 LGR5 LGR6 LIME1 LIMS2 LIN7C LINGO1 LIPI LPAR2 LPAR3 LPAR4 LPAR5 LRP1 LRRC15 LRRK2 LTK LY6E LY75 LYN LYPD3 LYPD6 MAL MAML3 MARCO MASP1 MC1R MC3R MC5R MCHR1 MED1 MED13 MED14 MED6 MERTK MIB1 MIB2 MMRN1 MRAP MS4A7 MSLN MSMB MST1R MT1A MUC16 MUC5AC MYD88 MYH14 MYO6 MYO7A NCK1 NCOA2 NCOA4 NCOA5 NCOA6 NECTIN4 NENF NET1 NETO2 NGF NLRP3 NLRP9 NMBR NMU NMUR1 NMUR2 NOS3 NOTCH3 NPFF NPS NPTX1 NPTXR NPW NPY NPY1R NPY2R NPY4R NR0B1 NR0B2 NR1H4 NR4A1 NR5A2 NRBF2 NRIP1 NRIP2 NRP2 NSF NTRK1 NTRK2 NUCLEOLIN NXPH1 NXPH2 NXPH4 OLR1 OPN5 OTOF OXER1 P2RX1 P2RX6 P2RX7 P2RY2 PAGR1 PAQR5 PATE4 PEA15 PELP1 PENK PER1 PER2 PEX19 PILRA PILRB PLA1A PLAC1 PLCG2 PLIN3 PODXL PPARA PRAME PRG4 PRLHR PRLR PROK1 PROK2 PROX1 PSCA PTAFR PTH1R PTH2R PTK7 QRFPR RAB26 RAB7B RACK1 RAN RARA RARG RBAK REEP1 REEP2 REEP3 REEP4 REEP5 REEP6 RELN RET RGMB RHOD RIC3 RIGI RIPK2 RNF34 RNF43 ROBO1 ROBO2 ROBO3 ROBO4 ROR1 ROR2 RSPO1 RTP1 RTP3 RTP4 RXFP1 RXFP2 RYR1 S1PR2 S1PR5 SAA1 SCRT2 SCTR SFRP2 SGK2 SGK3 SHH SIN3A SKIL SLAMF7 SLC39A6 SLC44A4 SLIT1 SLITRK6 SNTG1 SRR SSR1 SSR2 SSR3 STAB1 STAM2 STAT1 STEAP1 STIP1 STK3 STK4 STRN STYK1 SURF4 SYNE4 SYT1 SYTL1 TAAR8 TAAR9 TACSTD2 TAMALIN TBK1 TBL1Y TEK TFRC TGFB2 TINAG TLR1 TLR3 TLR5 TLR7 TLR8 TM4SF1 TMC1 TMED2 TMED9 TMIE TNFSF8 TNPO1 TPBG TRAF2 TRH TRPC4 TRPC7 TRRAP TSHB TUB TWSG1 TXK TYRO3 UBE3A UCN2 UCN3 UFL1 UNC5A UNC5B UNC5C USH1C UTS2B UVRAG VASP VCAM1 VCP VIP VIPR1 VIPR2 VPS4B VTA1 WASHC1 WFS1 WIPF2 WNT1 WNT11 WNT2 WNT3 WNT4 WNT5A WNT5B WNT7A WNT7B WNT8B WNT9A WNT9B XCR1 XIAP XK XPR1

Column: pone.0296511.s005.xlsx-BRCA_vs_Liver-HugoSymbol
Genes (716): AAGAB ABCA1 ACE ACHE ACKR1 ACKR2 ACKR4 ACTN4 ADAM2 ADAM9 ADCY2 ADCY3 ADRB2 ADRB3 AGR3 AGTR1 AGTR2 AKAP5 ALCAM AMHR2 ANO2 ANPEP ANXA1 ANXA2 AP2B1 AP2M1 APH1A APH1B APOA1 APOB APOBR APOC3 APOE ARC ARRB1 ASGR1 ASTL ASXL2 ATAD2 AXL AZIN2 B3GALT5 BANK1 BCAM BCAR3 BCL10 BECN2 BEX3 BFAR BMP10 BMP3 BMPR2 BOK BRS3 BSG BTK BTLA C5AR2 CA6 CA9 CALCA CALCB CALCR CAPZB CASP4 CASR CAV3 CCKAR CCKBR CCL1 CCL13 CCL14 CCL15 CCL16 CCL20 CCL21 CCL23 CCL28 CCL5 CCL8 CCN5 CCR1 CCR2 CCR3 CCR4 CCR5 CCR6 CCR7 CCR8 CCR9 CCRL2 CD180 CD19 CD1A CD1B CD1C CD1D CD2 CD22 CD24 CD244 CD248 CD27 CD276 CD28 CD36 CD37 CD3D CD3E CD3G CD44 CD48 CD5L CD6 CD70 CD74 CD79B CD80 CD86 CD8A CD8B CDH3 CDH6 CDON CEACAM5 CEACAM6 CHMP3 CHMP5 CHST4 CIB2 CLCN3 CLDN4 CLDN6 CLIC6 CMKLR2 CNIH2 CNIH3 CNIH4 CNOT6 CNR1 CNR2 COMP COPA COPB2 COPG2 COPZ1 CPEB3 CR2 CRADD CRHBP CRIPTO CRY2 CRYM CSF1R CSN2 CSPG4 CTLA4 CXCL2 CXCL3 CXCL6 CXCL9 CXCR1 CXCR2 CXCR3 CXCR4 CXCR6 DAB2 DACT2 DAPK1 DAPK2 DAXX DCTN1 DCTN2 DCTN4 DCTN5 DDB1 DDR1 DDR2 DHH DLK1 DLL3 DOCK3 DRD1 DRD2 DRD5 DTNA EDN1 EDN2 EDN3 EDNRA EDNRB EFNA1 EFNA2 EFNA3 EFNA4 EFNA5 EFNB2 EFNB3 EFR3B EMSY ENAH ENPP4 EPCAM EPGN EPHA2 EPHA4 EPHA5 EPHA6 EPHA7 EPHA8 EPHB2 EPHB3 EPOR ERBB2 ERBB3 ERBB4 ESPN EYA4 F3 FABP4 FADD FAP FBN1 FCAR FCRL4 FEM1B FER FES FFAR4 FGF1 FGF10 FGF19 FGF20 FGF21 FGF23 FGF3 FGF4 FGF5 FGF7 FGF9 FGFR1 FGFR3 FGFR4 FKBP4 FLNA FLT3 FOLH1 FOLR1 FOLR2 FPR2 FPR3 FRS2 FSHB FSHR FUT3 FXYD5 FZD1 FZD10 FZD2 FZD3 FZD5 FZD6 FZD7 FZD8 FZD9 GAB1 GAB2 GALP GALR1 GALR3 GDF2 GHRHR GHSR GIP GIPR GLP1R GLP2R GLRA2 GLRA3 GLRB GNA12 GNA13 GNA15 GNAI3 GNAQ GNAT3 GPC2 GPC3 GPER1 GPHA2 GPNMB GPR12 GPR17 GPR26 GPR3 GPR31 GPR34 GPR37 GPR45 GPR55 GPR6 GPR61 GPR63 GPR78 GPR84 GPR87 GPSM1 GRB2 GREB1 GRHL2 GRIA1 GRIA2 GRIA4 GRID2 GRIK1 GRIK2 GRIK3 GRIK4 GRIP1 GRK6 GRM1 GRM4 GRM5 GRM6 GRM7 GRM8 GRP GRPR GSAP GULP1 HCAR1 HCK HCST HGF HIP1 HMGB2 HMOX1 HPSE HRG HRH1 HRH3 HRH4 ICAM3 IFIH1 IGF1R IGF2 IGSF1 IHH IL17C IL1B IL1R2 IL21R IL2RA IL2RG IL3 IL3RA IL5RA ILDR1 IPO7 IPO9 IRS4 ITGAV ITPR1 ITPR3 IVD JAG1 JAK2 KAT2A KAT6A KCNA1 KCNA2 KCND2 KCNJ6 KCNK1 KCNK2 KCNQ1 KCNQ2 KCNQ3 KCNQ4 KCNT2 KCP KCTD8 KDM3B KISS1 KIT KLK14 KLRF1 KLRF2 KLRG2 KNG1 L1CAM LAIR1 LAMP3 LCK LDLR LEP LEPR LGI1 LGR4 LGR5 LGR6 LIME1 LIMS1 LIMS2 LINGO1 LIPI LMTK3 LPAR1 LPAR2 LPAR3 LPAR4 LPAR5 LRP1 LRRC15 LTK LY6H LY75 LYNX1 LYPD3 LYPD6 MAGI2 MAML2 MARCO MASP1 MC3R MC4R MC5R MED1 MED12 MED13 MED17 MERTK MIB1 MIB2 MPDZ MRAP2 MS4A1 MS4A3 MS4A7 MSLN MSMB MSRB3 MST1R MT1A MUC1 MUC16 MUC5AC MYLIP MYO6 MYO7A NCK2 NCOA5 NCOA6 NECTIN4 NENF NET1 NETO2 NEU1 NEU2 NGF NLRP3 NLRP9 NMB NMBR NMS NMU NMUR2 NOTCH3 NOTUM NPAS2 NPB NPFF NPSR1 NPTN NPTX1 NPTXR NPW NPY NPY1R NPY2R NPY5R NR0B1 NR0B2 NR1H4 NR2C1 NR4A1 NR5A2 NRG1 NRG2 NRG4 NRIP1 NRP2 NRROS NSF NSG1 NT5E NTRK2 NUCLEOLIN NXPH1 NXPH2 NXPH4 OLR1 OPHN1 OTOF OXER1 OXGR1 P2RX6 P2RY2 P2RY4 P2RY6 P2RY8 PAGR1 PAK4 PAK5 PALM PAQR5 PAQR7 PAQR8 PAQR9 PATE4 PDYN PEA15 PENK PER1 PIDD1 PILRB PLA1A PLAC1 PLCB1 PLCB3 PLCE1 PLCG1 PLCL1 PLIN3 PNOC PNRC2 PODXL PORCN PPARA PRAME PREX2 PRG4 PRLHR PRLR PROK1 PROK2 PROM1 PROX1 PRR7 PSCA PTAFR PTH1R PTH2R PTK7 PVR PYY QRFPR RAB26 RAB7B RACK1 RAMP2 RAMP3 RAN RARA RARG REEP1 REEP2 REEP4 REEP5 REEP6 RELN RET RGMB RGS1 RGS20 RHOA RHOC RHOD RIGI RIPK2 RNF34 RNF41 ROBO1 ROBO2 ROR1 ROR2 RORA RSPO1 RSPO2 RSPO4 RTP1 RTP2 RTP3 RTP4 RXFP1 RYR1 S1PR3 SAA1 SCRT2 SCTR SDC1 SFRP1 SFRP2 SGK2 SGK3 SHC2 SHC3 SHH SIAH1 SIN3A SKIL SLAMF6 SLAMF7 SLC34A2 SLC39A6 SLC3A2 SLC44A4 SLIT1 SLIT2 SLIT3 SLITRK6 SMS SNTB1 SNTB2 SNTG1 SNTG2 SNX27 SNX6 SRC SSR2 SSTR2 STAB1 STAB2 STAM2 STAT1 STAT2 STIP1 STK4 STRN STYK1 SYT1 SYTL1 TAAR2 TAAR6 TAAR8 TACSTD2 TARM1 TBL1Y TEC TFRC TGFA TGFB1 TGFB2 TINAG TLR1 TLR5 TLR7 TLR8 TM4SF1 TMC1 TMIE TNFRSF17 TNFRSF8 TNFSF8 TPBG TRAF5 TRH TRIP4 TRPC1 TRPC3 TRPC5 TRPC6 TRPV1 TRRAP TSHB TUB TULP3 TWSG1 TXK TYRO3 UCN2 UCN3 UNC5A UNC5B UNC5C UTS2B UVRAG VAMP8 VASP VCAM1 VDR VEGFA VEGFC VIP VIPR1 VIPR2 VPS4B VTA1 WASF2 WDR35 WFS1 WIPF2 WIPI1 WNT16 WNT2 WNT3 WNT3A WNT4 WNT5A WNT6 WNT7A WNT7B WNT9A WNT9B XCR1 XPR1
